Paper: PMC8555349 (part 2 of 6)
Gene lists read by software from the paper's tables and supplementary files (Rummagene). Names were converted to human gene symbols, whatever the organism studied; row order is not kept.

Column: 12935_2021_2279_MOESM4_ESM.xlsx-Table_S13-Unnamed_13; 12935_2021_2279_MOESM4_ESM.xlsx-Table_S13-Unnamed_14
Genes (38): TWF1 AURKB CHEK2 TRIM24 STK38 NEK6 WEE1 CDK1 MAK MAPKAPK3 STK33 MAP3K6 RAD18 CHEK1 BAZ1A AURKA PBK HASPIN TTK CDK4 TK1 MAPK7 PRKD2 STK17B RIPK1 YES1 PLK1 PI4K2B IKBKB FLT4 STK17A NEK2 TEC CDK2 TRIB3 HK2 BMP2K MELK

Column: 12935_2021_2279_MOESM4_ESM.xlsx-Table_S14-Unnamed_5
Genes (609): DBF4 CASZ1 ZNF724 RACK1 E2F2 IGF2BP3 RPS11 RBL1 NIFK MAP7D3 ORC6 CENPL PCLAF ZIC1 SDSL GTF2H2C HOXC6 POLQ RPS14 MIF4GD RPL9 MCM7 KIF11 ANXA5 RPL7A CDCA7 SNRPF POLA1 TXNRD3 BRIP1 RFWD3 ORC1 BAZ1A RPS27A CENPW STK17B IL18 HOXB7 RBM43 HOXC11 ELF4 MCM6 PTBP1 RPL5 C3orf38 HMG20B NUP37 ZC3HC1 ETV6 RBPMS SOX4 XIRP2 OS9 UBE2T RPL10 REST AR LRRC42 TAGLN2 TIMELESS ETS1 YEATS4 ARAP3 RAD51AP1 DAB2 SEPTIN2 NCAPH PHPT1 HMGB2 RBP1 CHRND RPL17 RPL18A MAGED4B RBMX SIX5 E2F7 FLT4 RPS4X MAGEC1 RPL35A PYGL RPL29 ITGA3 CENPU ADGRE3 RUVBL1 KRT80 ALKBH2 RPS25 SAAL1 DEPDC1 CDK4 ING3 TRIM24 UNG SSR4 KIF20B HOXC9 UXT AURKB TRIM4 CSRP2 EEF1G CDCA5 HOXD9 RFX2 MCM8 KNL1 NKIRAS2 HOXD11 NUP205 LAMC1 CBX3 OSR2 AURKA PLOD2 CASP6 DIAPH3 MIS18A FILIP1L MCM3 RECQL SKA3 TICRR ATF5 COTL1 ZWINT ETV4 PFN1 GINS2 POU3F2 SPC25 SRBD1 RPL35 ERCC6L FMC1 TCF7L1 RNASEH2A CDK2 TRAIP ERI1 CHEK2 EME1 DONSON GADD45A PCNA TFDP1 RFC2 PRELID1 RPS5 DTX3L PDLIM5 SELENON LYAR DDIT3 ZNF107 EIF5A WDHD1 CLSPN RFC3 MCM2 SINHCAF CDC25A PPIA ALG3 HAT1 LRR1 AGTR1 DLGAP5 SHCBP1 EYA2 H2AX DCAF13 TXNDC17 MCM5 RPL24 IRF1 MAPRE1 SKA1 GSTP1 CETN2 CDC45 RBM47 ATAD2 HEBP2 KPNA2 PKN3 TMPO PPIH HELLS BARX1 LDHA STK38 PRDM1 CCZ1 NKX2-5 HEY1 EIF3E PON2 HROB RDM1 RECQL4 RPL13 RPS13 HNRNPCL1 VPS25 PPIAL4G SALL4 CASP3 SNX7 UBE2S CEBPB BRCA2 DYNC2I2 ATAD5 HOXD13 KIFC1 SNRNP40 TRIM5 MAD2L1 LMNB1 EFHC1 CLIC4 FAM114A1 DHX40 RCC2 DNAAF5 HOXB9 RPL23 PRAME SULT1C4 PMF1 MTHFS BACC1 TP53 NME1 YBX1 FBL E2F8 DNMT3B H2BC9 RPA3 EBF1 TCF12 SF3B6 CEBPD ILF2 MAPKAPK3 ARHGAP11A NAT1 FANCI BCAT1 BRAT1 RPS8 RIPK1 TGDS MKI67 MYL12A C3 STK33 BLM MTBP PARP14 P3H4 CPNE1 RPL10A TAF12 SIM1 PAX3 CAPG IKBKB DCLRE1B RPS7 PRKD2 KIF4A RPL26L1 SARNP GINS3 SMAD5 CDCA7L MAGED4 HOXA10 RBBP8 POLR2G KIF18B WEE1 TXNIP TK1 RPS2 FIRRM PRIM2 HDAC1 SP100 SH3PXD2B CAPN5 POLE2 ESCO2 KCNJ8 TP73 PTPN12 PLAC1 NAMPT KIF2C CDC6 TPX2 ENTR1 ZNF480 CCNA2 ITGB1 ODC1 MNX1 BRCA1 MTHFD2 RPL7 RPL8 CENPE SUGCT STK17A GATA4 RREB1 HMGN1 PPIL3 GLIS3 TTK TIPIN APRT CENPH PLK1 H3C7 H2AC20 DHFR GINS1 RNPEP MAP3K6 PGAM4 HSPE1 RAD54B ESPL1 RPEL1 PSME2 FOXM1 MYD88 TFAP2A CYYR1 TTC38 RPL13A CPNE3 NR5A2 DESI2 METTL1 CBX2 SNRPE CALU UBE2E1 PITX1 TRIB3 KIF23 WT1 BARD1 ZBTB20 ASPM SGO2 ZC3HAV1 PSMC3IP FKBP9 RAD18 RPS6 NUP107 H3C15 H3-3A DPH6 HMGN2 CNTLN CELSR1 RPS15A TCF7 RPL18 LIN9 FOXD3 SPC24 H4C3 SAP30 RPS15 MAK RPS3A IGF2BP1 EIF4A3 HNRNPA1 TBX1 INTS12 TYMS NCAPG CCT6A MCM10 KNTC1 MED20 RPSA HOXD10 PTTG1 IFRD2 SMARCC1 SKA2 TCEA1 DDX39A H1-2 CDCA8 FOXD2 COMMD2 AHCY RPL12 XRN2 TIFA RFC4 ERGIC3 ERH SDF2L1 FAM186B PRMT2IP FN1 PSTPIP2 EZH2 NDC80 POLD2 NSMCE2 SMC4 TTI2 HJURP CNN3 MYBL2 HSPB1 KIF20A ZC3H12A RMI1 HMBS POLE RPS16 CDCA4 MYB FKBP5 DSCC1 HK2 NPM1 RPS18 PYCR1 ITGA4 ITGB3BP HASPIN C2 MYO1B CHRNA5 EIF3I ZMYM1 NUF2 TOP2A RCC1 FAM111B CNN2 IFI16 GLI2 NCAPG2 PSMA2 POLR2J PI4K2B CDT1 DCAF12 TGIF2 RPS9 TPT1 SP140L DMBX1 ELK3 CASP7 PCGF2 STAP1 YES1 HOXC10 SIX1 DCPS NONO PHC2 TUBA1A CCNB1 ECT2 DSN1 GART RPS12 SKP2 MYL6 TSEN34 NME2 LAMB1 WTAP MALSU1 SH2D2A H3C12 RPS3 IGF2BP2 RPS27 SNX5 BTG3 HIF1A VIM ADH5 VAT1 LBR SHMT1 GINS4 S100A6 NIBAN1 RACGAP1 CDCA2 H2BC12 TCF3 ZNF300 ODAD4 PRIM1 TCEAL9 IPO4 OSMR HOXB6 FAP MORC4 PARPBP MTFR2 NEK2 POLD1 TEAD1 CHEK1 UHRF1 TONSL KANSL2 NEIL3 COPZ1 CLIC1 FANCE H2BC11 CTNNAL1 USP39 RTKN2 TWIST1 TRIP13 EEF1A1 MYDGF MCM4 EXO1 RPLP1 HAUS1 PRC1 ACTL6A SNRPD2 ZNF627 WDR76 CDC25C RPL27 CYREN ASB9 CASP2 MAPK7 RPL23A BORA CENPM DDX11 SDCBP PNP LIMD1 FAM111A SEM1 CCDC80 GTSE1 HOXA9 PSPH CDC20 RPLP0 ADSL CASP8 DTL TAX1BP3 CIP2A FANCD2 H1-5 RPL30 NEK6 TFEC PBK MOV10 RUNX1 TRIM56 SAMHD1 CEP135 UBE2C MSX1 CDK1 MELK RAD54L MYC PHLDA2 ZHX1-C8orf76 RPS10 TWF1 NAIP CENPQ SOX13 BCL7C PAICS P4HA1 MAD2L2 HOXA5 HAL

Column: 12935_2021_2279_MOESM4_ESM.xlsx-Table_S14-Unnamed_6
Genes (603): SKP2 SHCBP1 RPL13 RPL23 TRIM4 BRCA1 ING3 DCLRE1B NUP205 LRRC42 CAPG TP53 NCAPG PNP MAPK7 TICRR H2BC9 CDCA7L HEY1 CASP2 TUBA1A KRT80 RUVBL1 SAMHD1 RACK1 RUNX1 FMC1 KPNA2 ZMYM1 CLIC4 IRF1 IGF2BP3 RDM1 DNAAF5 POLA1 SNRPD2 SDF2L1 UHRF1 CHEK2 SKA3 SULT1C4 HOXA5 TFEC RBP1 ZHX1-C8orf76 EIF3I PTBP1 DHX40 ATAD2 NPM1 CASP3 CDCA4 HOXC9 AR MAP7D3 MCM2 PRMT2IP FAP YEATS4 NEIL3 ESPL1 CASP7 CENPU HOXA9 TFDP1 PYCR1 HOXA10 PRDX1 CLSPN KNL1 HOXC11 PSME2 FOXD3 RPL23A KIF4A CPNE3 RPL35A HSPE1 POLE2 PCLAF FANCE RFC4 SMARCC1 PRAME TXNRD3 DSCC1 LIN9 SNX7 BLM RPS27 CLIC1 H1-5 UBE2C LMNB1 CYREN ZNF480 UBE2T RREB1 RPL27 ZC3H12A POLQ TGIF2 RPL26L1 ASPM BORA PHLDA2 UBE2E1 CIP2A CNTLN CETN2 MORC4 HDAC1 CENPQ CASP6 ALKBH2 KIF20A RECQL4 ERI1 CDC45 EZH2 MCM5 ADSL EIF3E EIF5A BRAT1 P4HA1 KIF11 NUP107 CEBPB ATF5 TCF12 RBM47 SUGCT HNRNPA1 EYA2 STK17A SINHCAF TYMS PPIA LRR1 MAPRE1 RAD54B TTC38 STK17B DEPDC1 DDX11 SAP30 PRIM1 RFC2 EXO1 RPS3A HJURP GLIS3 MELK COPZ1 ZC3HAV1 ETV4 DCAF12 COTL1 SIM1 CHRND RPL29 KIF23 WEE1 GART GATA4 PCGF2 ATAD5 ELK3 RPL18 PRELID1 CDCA2 CENPE BCAT1 RNPEP RPS9 HEBP2 EME1 ASB9 HAUS1 POLR2J CALU ZWINT DNMT3B MCM4 NIBAN1 NIFK SKA2 C3orf38 SH2D2A HOXB7 MAGED4 TAF12 MTHFS SDSL RPSA MCM3 ODAD4 CASP8 HOXD9 IL18 CSRP2 CDCA5 NSMCE2 H1-2 SOX4 ZNF300 PGAM4 RPL9 RPS8 MKI67 RPS15 TPX2 CENPW DMBX1 CDK2 NCAPG2 AGTR1 LBR MTFR2 NAT1 SH3PXD2B OSMR FAM111A H2BC12 LAMC1 H4C1 KIF2C RPS14 RPL5 HAT1 PHC2 EEF1A1 APRT RAD18 RPS6 PITX1 SP100 TXNDC17 H2BC11 ADH5 TWIST1 RPL30 E2F7 NDC80 TRIM24 TTK ANXA5 HELLS IPO4 SIX5 CCNA2 RPL10 UNG CEBPD NME2 PLAC1 POLD2 PAICS HROB HAL MIS18A CENPL TAX1BP3 SAAL1 MED20 NCAPH HMBS RMI1 CHEK1 ZNF107 SRBD1 RBMX FILIP1L DCPS ORC1 XIRP2 NEK2 RPS13 TBX1 CNN2 RIPK1 LAMB1 USP39 POLE RPL35 HOXD13 RTKN2 NME1 BTG3 CCZ1 HASPIN TONSL BAZ1A PPIH DTL DDIT3 C3 EFHC1 AHCY ZC3HC1 TCF7L1 FAM114A1 CTNNAL1 CDT1 RPS16 BRCA2 RBM43 MAP3K6 SDCBP AURKB HMGB2 VAT1 DPH6 TFAP2A FBL PPIAL4G H2AX ZNF724 MYDGF POLD1 TEAD1 RECQL ENTR1 NONO FOXD2 HSPB1 NEK6 TCEAL9 HOXC6 TOP2A RPL10A RPL12 FN1 WTAP CPNE1 TIMELESS BRIP1 PMF1 PLK1 CELSR1 CENPM RPS25 DESI2 PTPN12 PTTG1 MALSU1 POU3F2 TIPIN TRIP13 PLOD2 FANCI MAK NAMPT NUF2 TP73 NAIP TAGLN2 GADD45A C2 KIF20B TIFA IKBKB STAP1 RPS10 MYC FAM111B EBF1 FKBP9 CDC25A TRIM5 TRIB3 HOXB9 SELENON FAM186B LYAR BCL7C ITGA4 RPS3 GTSE1 RBL1 OS9 ZBTB20 RCC1 MYL6 TMPO ETV6 HOXB6 GINS1 RPS11 AURKA RAD54L RPA3 RACGAP1 MCM6 PRIM2 PYGL TSEN34 STK33 RPL17 FKBP5 BARD1 SIX1 PBK RPS15A NKIRAS2 CDC20 ERH SSR4 EIF4A3 COMMD2 GINS4 LIMD1 CDK4 MYO1B ERCC6L ECT2 RFWD3 FOXM1 ITGB3BP SGO2 MAD2L2 ALG3 RPL24 RFC3 UBE2S ODC1 RPL7 SOX13 SMAD5 MYL12A MCM10 ITGA3 CBX2 PSMA2 DTX3L MTHFD2 TCF7 HMG20B MAGEC1 HOXD10 MYB PPIL3 E2F8 IGF2BP1 WDHD1 CNN3 HMGN1 SNRNP40 HOXD11 ADGRE3 ELF4 MTBP RPS2 ARAP3 PFN1 IFRD2 E2F2 PAX3 LDHA PON2 PHPT1 INTS12 PCNA MNX1 TXNIP NUP37 CCNB1 PSMC3IP ACTL6A DONSON UXT CENPH SPC25 SNRPE PSTPIP2 CDC25C SPC24 PARP14 P3H4 REST HK2 CDCA8 CASZ1 CBX3 FLT4 GSTP1 YBX1 TPT1 FIRRM SP140L CCDC80 PI4K2B METTL1 TCF3 PKN3 TCEA1 KIF18B GINS3 PRKD2 HMGN2 TK1 MAD2L1 POLR2G WDR76 RBBP8 RCC2 H2AC20 HOXC10 CDK1 ORC6 YES1 MAPKAPK3 RFX2 KCNJ8 CYYR1 ITGB1 KANSL2 RPL18A TRIM56 CDC6 XRN2 DCAF13 RNASEH2A RPS12 MOV10 SKA1 SNX5 PDLIM5 SF3B6 SALL4 SMC4 RPEL1 RPS5 RPS7 RPL7A KIFC1 PARPBP RPS4X SNRPF PRDM1 DHFR MSX1 CEP135 ARHGAP11A VPS25 MYD88 PSPH BARX1 PRC1 NR5A2 MCM7 DDX39A FANCD2 STK38 ILF2 TRAIP TGDS VIM ETS1 IFI16 RPL8 ZIC1 NKX2-5 ZNF627 TWF1 EEF1G MIF4GD DYNC2I2 HIF1A RBPMS DSN1 SHMT1 TTI2 RPL13A ERGIC3 GLI2 KNTC1 S100A6 CHRNA5 CDCA7 ESCO2 MYBL2 RPS18 BACC1 DAB2 MCM8 WT1 SEM1 DBF4 IGF2BP2 RPLP1 OSR2 UBB DLGAP5 CAPN5 HNRNPCL1 CCT6A SARNP DIAPH3 GINS2 RAD51AP1 RPLP0

Column: 12935_2021_2279_MOESM4_ESM.xlsx-Table_S14-Unnamed_14
Genes (664): AURKB TPT1 AGTR1 ANP32B SGO2 BTG3 HMGN2 CRTAP SPC24 RIPK1 POLD3 ZHX1-C8orf76 GFPT2 BAZ1A LGMN NEK2 RPL10A IGF2BP3 WT1 CIB1 STAG1 IKBKB EBF3 NFKB2 GTF2H2C CYFIP1 SP140L EIF4A3 ITGA3 RECQL KIFC1 DNAAF5 RPL35 RELB RPS3 ZNF92 CEBPD SRBD1 FAM111A S100A6 RACK1 DTL RPS15 GTSE1 TXNIP CAPG H3C8 LAMC1 MAPKAPK3 ACTG1 PGAM4 RPS16 RUVBL1 NAMPT NAIP NUF2 H3-3A SHLD2 GSTP1 IRF1 POLE2 CDCA7 POLA1 TAX1BP3 DHFR H4C9 CTNNAL1 KCTD9 MTHFD2 HOXC10 ASPM SH3GLB1 SKA1 POLR2G PLAC1 PDE3A RSU1 TCF7 PRMT2IP MYD88 NR5A2 MAD2L2 HOXD11 RREB1 FAM186B CDK4 CYREN HSPA5 SEC31A RPS7 RPS12 CBX3 H1-5 KRT80 TIFA GINS1 RRM1 RFX2 ETV6 RPLP0 RPS27 PPIL3 PITX1 ITPRID2 DDX39A RAD51AP1 VIM SPICE1 CPSF3 PHC2 STK33 TMED9 PNP MCM6 AMMECR1 MYC MCM10 RPS25 ASCC3 NUP37 MALSU1 ERH RBM47 BCAT1 RPS15A CBLB SEM1 MAP7D3 DTX3L NPM1 CHRNA5 DCAF12 CYSLTR1 TSEN34 PFN1 CIP2A PAICS MKI67 SALL4 MED18 MOV10 NMD3 RBM43 UBE2C SKA2 KRT7 CDCA5 CENPL TEAD1 EEF1A1 TRAIP PLXNB2 EEF1G MDM2 YES1 YBX1 CCNB1 GART CENPH LIMD1 SMC4 PDLIM5 RTKN2 LOC102724560 MYL12A FIRRM CDC25C RPLP1 RPL23 CEP135 FLT4 HPS3 CSRP2 ZNF724 RPS11 TK1 MAK PUM3 ATF5 ITGB3BP NAT1 KIF23 TWF1 CENPM HOXC11 TP73 PARPBP E2F8 ELMOD2 RPS2 AURKA CHEK2 UBE2T UBE2E1 GATA4 RPL26L1 FOXD2 TRIM24 DAB2 ARHGAP11A ZWINT POLQ NCAPH WTAP ODC1 DCAF13 PYGL FANCI ZNF701 RBL1 RMI1 CHRND H1-2 POU3F2 CCNG1 MYO1B PSMC3IP MCM7 PCLAF C2 FOXM1 AHCY CAPZA1 HIF1A PCNA ALG3 FBXO32 FAM114A1 EOMES RPS9 ADGRE3 LSM12 KPNA2 WEE1 CDC45 RPS10 MAGEC1 HOXC9 EME1 ELK3 HOXA10 CDT1 TCF7L1 TTC38 AHR KIF11 DCPS TICRR P3H4 HOXA5 RPL18A ESPL1 IFI16 STAT5A H3C7 UXT POLR2J TFDP1 HMG20B HROB NKIRAS2 ERGIC3 RPS18 ARPC5 ATAD5 MYBL2 PI4K2B TMPO MCM3 TAF12 CDK2 BARX1 TWIST1 CELSR1 HMGB2 PPIAL4G RAD54L MELK EYA2 PPIA SKA3 FANCD2 PBK H2BC9 SLC10A4 TGDS TRIM56 IGF2BP2 MME SPG21 DCLRE1B RPS17 RPL12 RPS14 CASP2 ELF4 RFC4 DEK PARP14 RPL29 CLIC4 LAMB1 RNPEP CDCA2 DESI2 SH3PXD2B SAP30 DHX40 DPH6 RPL23A PTTG1 RAD54B STK17B RNASEH2A AR RBBP9 CASZ1 RPL27 KIF18B ACTL6A HBP1 PLOD2 FAP CNN2 EIF3E FKBP5 MAD2L1 KRT18 XRN2 SDF2L1 MAGED4B LIN9 HOXB9 RPEL1 SIX1 CASP3 ITGB1 PRAME ZNF410 NKX2-5 TP53 BLM KCNJ8 ZNF300 BRCA1 ZNF395 DSN1 GINS3 EZH2 RPL30 STK17A CHEK1 MYL6 PLK1 MYB STK38 HOXD10 RPL5 BCL7C ZC3H12A RAD18 IPO4 TRIM4 E2F7 PRKD2 SNRPD2 SMARCC1 EYA4 CBX2 HEBP2 LBR HMGN1 WDR76 PSME2 CLP1 NEK6 CPNE1 RPS5 TRIB3 SULT1C4 CPNE3 BARD1 RPL18 SIX4 SSR4 LRRC42 HK2 EBF1 PRC1 CDC20 MSX1 SNX7 HOXD13 LYAR ADH5 GCH1 FPGT SF3B6 KIF4A TYMS PRELID1 CENPW CASP7 CENPE ERI1 RPN1 IL18 TCEA1 MAPK7 NCAPG2 ANXA5 CNTLN TFEC POLH ZNF799 ATAD2 RPS6 CLSPN ADAM17 HAL SYNE2 DUSP1 RPS4X NCR1 H4C15 OXTR CASP6 SNX5 SNRNP40 TRIM5 METTL1 KIF20A SHCBP1 SIM1 HAUS1 MCM5 NDC80 SP100 CNN3 DTX2 RPL14 NIBAN1 PRIM1 ETS1 SDSL PHLDA2 NSMCE2 TMOD3 RUNX1 GATAD2A PSTPIP2 CCDC80 EIF5B RPS3A TXNDC17 STAP1 HASPIN CREB3L2 H4C11 SHMT1 FILIP1L SNRPF SUGCT P4HA2 SPC25 HELLS SINHCAF TCF3 ASB9 EXO1 ZMYM1 FN1 RPS27A GABRR2 PHACTR4 SELENON S1PR4 PDIA3 SOX4 RPL10 CHAF1A ZCCHC4 RFC2 XIRP2 SIX5 H2BC11 POLE HSPB1 ZFP36L1 ZBTB20 C3orf38 FOXD3 ZIC1 ITGAV NEIL3 NONO C3 P4HA1 ZCCHC7 TCF12 COPB1 ECT2 TFAP2A HOXB7 RPL35A TPX2 HDAC1 ZNF121 SKP2 TCEAL9 ITGA4 TXNRD3 UHRF1 VAT1 BORA COTL1 MCM2 CEBPB KNL1 CLIC1 DLGAP5 HOXA9 CCZ1 RFWD3 RPL9 MORC4 DMBX1 RPL17 ZNF627 PRIM2 NCAPG KIF20B H3C10 CDCA8 TTK GINS2 FANCE CSTB NUP205 BMP2K ERP44 CAPN5 FCHO2 SURF4 SMAD5 SMC2 GLIS3 LMNB1 NUP107 PALMD ELF1 SH2D2A CDK1 CASP8 GLI2 TEC RCC2 MED20 GADD45A CCNB1IP1 SDCBP RPL7A CENPU OSR2 SAAL1 H4C14 HOXB6 CALU DONSON RPS13 ZNF107 RAD51B NFIL3 TMED5 PTBP1 RACGAP1 MNX1 CDCA4 HAT1 KNTC1 KIF2C ARAP3 ESCO2 H3C12 IGF2BP1 DBF4 TOP2A GLI3 MAP3K6 PML CENPQ HOXC6 SAMHD1 RCC1 LDHA GANAB OSMR OS9 RBBP8 BRIP1 MCM8 H2BC12 CDC6 E2F2 VPS25 LRR1 RBPMS MAGED4 UBE2S IKZF1 CDCA7L HNRNPCL1 H2AC20 GINS4 WDHD1 DSCC1 SMN1 FKBP9 RPL7 TAGLN2 TGIF2 RBP1 MTFR2 PRDM1 MYDGF CCNA2 BRCA2 PTPN12 DDB2 ERCC6L ORC1 TIPIN ZNF480 ETV4 HJURP PYCR1 EIF2S3 DIAPH3 TIMELESS CDC25A ZNF345 HOXD9 RPL24 REST TRIP13 POLD1 NME2 RPS8 DYNC2I2 SBNO2 DEPDC1 EXT2 MTHFS MAPRE1 RPL13A FAM111B SUV39H2 SMC5 CTNND1 RPSA RPA3 PSPH STAT3 SNRPE

Column: 12935_2021_2279_MOESM4_ESM.xlsx-Table_S14-Unnamed_15
Genes (663): CCNB1 POU3F2 ZNF395 VPS25 RPS15 MYB RPS18 BCL7C CDK4 TOP2A RBP1 SIX5 POLR2G STK17A TYMS PSPH PNP NEIL3 CDCA2 TSEN34 LAMB1 RACGAP1 CDT1 MORC4 CDK2 PML PRDX1 LYAR ELMOD2 CAPG CBX2 ZCCHC7 MYC NCAPG UBE2S TMOD3 CDCA5 HOXD11 TEAD1 MYL12A GADD45A SAMHD1 ARPC5 MYL6 IL18 MDM2 RSU1 CASP8 ADH5 SNRPE TCF7L1 SYNE2 AMMECR1 HOXD13 PRC1 TP53 DIAPH3 RPL10A BORA H4C11 ELK3 HOXB9 PRKD2 TMED9 TCF7 SH2D2A SLC10A4 FKBP9 RPL35 SMARCC1 RBPMS CASP3 KRT18 AR HELLS CENPL NIBAN1 RPL7A YBX1 EEF1A1 ETV6 CHEK1 EBF3 HSPB1 H2AC20 TIPIN PYGL HIF1A TRIM56 DSN1 RPL30 ITGA4 RPL7 SURF4 TMPO MAD2L2 SH3GLB1 SMC4 FANCE MCM5 MTHFS PUM3 VIM ZNF92 IKBKB PCNA SEC31A PPIL3 KIF20A OS9 SMC5 EXT2 RPS5 PDLIM5 EOMES RPS9 EME1 SPC25 RPL10 DAB2 RAD54B NSMCE2 CDCA8 PRMT2IP DBF4 PSME2 POLD1 RECQL GTSE1 PTTG1 CNTLN RUNX1 ETV4 PRAME MCM7 PPIAL4G GLI3 XRN2 PSTPIP2 NKIRAS2 RBM43 WTAP P4HA1 NUP107 RMI1 SIX4 MAP3K6 RPS7 NAT1 TCF12 MAGEC1 CTNND1 ITGB3BP HMGN1 CIB1 PLXNB2 DESI2 RPL5 EIF4A3 RPL23A CDC45 REST SPG21 SOX4 VAT1 H4C9 TMED5 H3C7 ODC1 SNX5 AURKA SBNO2 STK38 ITPRID2 CHRNA5 C3 RTKN2 LRR1 SPICE1 ZHX1-C8orf76 RAD54L IRF1 TGDS TPT1 NR5A2 MCM2 MCM8 RPLP1 CLIC4 BRIP1 STAP1 FOXD3 ZNF121 CRTAP TAX1BP3 SINHCAF ZWINT RAD51B RPL17 SP100 PDE3A CPNE1 PALMD PARPBP HNRNPCL1 H3C12 H2BC9 ERH WDR76 RREB1 HOXB6 TTK ZNF345 DCAF12 STAG1 HAT1 ITGAV P3H4 ACTL6A ORC1 EIF5B ATAD2 ZIC1 PCLAF STAT3 POLD3 HASPIN GINS4 RPS15A RPL27 UBE2C ALG3 ADGRE3 MTHFD2 SIM1 RRM1 HK2 RPS6 CCZ1 MAPRE1 MTFR2 ZC3H12A RPL23 ZNF627 RBBP9 TAGLN2 LRRC42 MYO1B SUGCT AHR FANCD2 KRT7 MSX1 RBL1 ESCO2 SP140L LSM12 HOXD9 KCNJ8 NPM1 CNN3 CASP7 KIF2C ITGA3 RUVBL1 PBK CEBPB ZMYM1 POLE2 CENPU DCLRE1B CENPQ SHLD2 TWF1 CSRP2 RIPK1 PFN1 KIF18B IGF2BP3 DONSON ASPM ZFP36L1 DCPS XIRP2 PHLDA2 OSMR SDF2L1 RFC2 NUF2 MAD2L1 UBE2E1 NDC80 TAF12 RPLP0 RPS27 RPL18 H4C15 GATAD2A RBMX SAAL1 CLSPN RPS25 BARD1 FKBP5 CDCA4 DTL SSR4 SMC2 NMD3 CDCA7L HBP1 SRBD1 ITGB1 CELSR1 EZH2 RPL14 STK17B NFKB2 LMNB1 RPN1 BTG3 S100A6 PRIM2 GATA4 SF3B6 MYBL2 EYA2 UBE2T MAPKAPK3 TIMELESS RPA3 MED18 PRIM1 PSMC3IP TRIM24 KRT80 IKZF1 ELF4 SDCBP RFC4 CLP1 SDSL NEK2 IGF2BP2 HOXD10 SNRNP40 GINS2 RPS3 RPS11 PLAC1 TTC38 RFX2 FN1 PHC2 HMGB2 SKA1 EXO1 EYA4 CIP2A RPL35A TCEAL9 TRAIP RAD51AP1 FANCI RPS14 LDHA CEBPD MCM6 RPS16 NAMPT HROB MYD88 HMGN2 BRCA2 CASP6 FILIP1L NEK6 RPL29 MKI67 KNTC1 NAIP CPNE3 ERI1 GLI2 MAPK7 P4HA2 YES1 NONO MED20 PTPN12 MAGED4 GLIS3 HAL SNRPD2 FLT4 KNL1 S1PR4 DHX40 CENPE FAM114A1 CTNNAL1 NUP205 RNASEH2A RELB EBF1 CAPN5 BLM WT1 GART RPS2 PARP14 ATAD5 DEPDC1 HSPA5 ZNF724 CYSLTR1 PLK1 GFPT2 MELK WDHD1 SHCBP1 TRIM5 DNAAF5 CLIC1 CCNA2 LIMD1 ARHGAP11A HOXA10 HPS3 BRCA1 PYCR1 MCM10 MALSU1 RNPEP RPS8 RPS12 TRIP13 DDB2 CHAF1A ZNF410 NFIL3 HOXC10 RPS3A KPNA2 FAM111B GANAB CYREN FAP ATF5 C2 TICRR CCDC80 TGIF2 MOV10 PITX1 ANXA5 MNX1 LIN9 NME2 WEE1 ZNF300 TP73 BCAT1 EIF3E PDIA3 TXNIP COTL1 HEBP2 PAICS CDC25A GCH1 IPO4 SH3PXD2B SNX7 DLGAP5 TFAP2A FAM111A UHRF1 POLQ NKX2-5 HOXB7 DEK LBR CDC25C SPC24 EEF1G RBM47 RPL9 CSTB ZCCHC4 ERP44 GABRR2 TRIM4 STK33 TRIB3 CDCA7 SULT1C4 SUV39H2 ADAM17 PLOD2 HJURP CALU CPSF3 RPEL1 H2AC19 TIFA TFDP1 CDC6 FCHO2 DHFR TXNRD3 H1-2 E2F2 RPSA POLR2J PHACTR4 CAPZA1 EIF2S3 TEC RPL24 CDK1 KIF11 RAD18 MME H1-5 SNRPF FOXM1 PI4K2B SKP2 TPX2 ZNF480 SIX1 MAP7D3 FAM186B STAT5A KCTD9 POLA1 H4C14 PTBP1 GINS3 BMP2K SHMT1 CENPH SELENON CREB3L2 H3C10 CYFIP1 PRDM1 ANP32B OXTR RPL12 TXNDC17 HOXC9 MCM3 SEM1 DMBX1 DTX2 HOXC11 CENPM LAMC1 ELF1 CCNB1IP1 KIF20B ZNF107 HMG20B E2F7 MAK GINS1 AHCY RPL13A CNN2 ETS1 CASP2 SMAD5 HAUS1 KIF4A CENPW GSTP1 RCC2 DSCC1 MAGED4B RPL18A FPGT RPS17 CCNG1 UXT SKA2 DYNC2I2 ZNF701 POLE ACTG1 FBXO32 CHEK2 CBLB OSR2 H2BC11 ASB9 ASCC3 PRELID1 RPS10 RACK1 POLH DDX39A NCAPH KIF23 FOXD2 TK1 MYDGF SALL4 ARAP3 DPH6 COPB1 SAP30 NUP37 AURKB CASZ1 TCEA1 HOXA5 CBX3 H2BC12 RPS13 ERCC6L NCR1 ERGIC3 BARX1 HDAC1 DUSP1 CDC20 RCC1 DTX3L TCF3 TWIST1 TFEC ESPL1 H3C8 ZNF799 CEP135 ECT2 METTL1 RPS4X RFWD3 DCAF13 LGMN IGF2BP1 E2F8 RPL26L1 NCAPG2 HOXA9 PPIA C3orf38 SKA3 IFI16 CHRND AGTR1 BAZ1A ZBTB20 PGAM4 SGO2 RBBP8 HOXC6 UBB FIRRM KIFC1

Column: 12935_2021_2279_MOESM4_ESM.xlsx-Table_S15-Unnamed_2
Genes (1417): C2CD3 CEP78 SLC4A1AP POP7 CDC27 SPTA1 NR1H3 PLOD2 IGF1R ZNF107 TBCA CEP250 PHF8 ZNF785 PKP2 CHD4 TRAPPC12 ZNF254 TACC2 CFAP69 FIBP COPZ1 TCFL5 NAA20 EFCAB7 CLEC2B ZFP36L2 DENND2B NKIRAS1 TBX3 ZNF33B ZNF3 MATR3 ZNF7 WWC3 TOR1AIP1 CUBN EYA4 ADCY2 ALDH7A1 LMNTD1 SRSF2 STK24 NAV1 MRPL11 PCDH15 VDAC2 TTC8 VEGFA CCDC148 PSAP CNPY2 CAST CRTC2 TRIM2 SIX4 HEATR6 EIF4ENIF1 CREM PHC2 HMBS ADAM28 TDP1 XRCC1 TLL1 EBF1 ADRM1 PON2 MDFI BTRC PRCP COL27A1 JAKMIP1 EIF4B PITPNB NDUFA6 AVL9 DHX8 SPTLC2 DDX3X THUMPD3 HLA-C HDLBP HMGXB3 SLC4A7 NRG1 CHLSN GNAT3 IFT38 FAM204A SATB2 BCAM KIAA0825 EZR HYOU1 RABL6 VPS33A IFT80 NELFB PPP6R3 RGL3 POLQ ZNF787 LRRC41 NSMCE2 HADH GPS2 DCBLD2 RAPGEF6 BICRA MECP2 TCF4 CHCHD3 CASP9 CC2D1B PCBP2 HYI UBL7 HMGN1 RPS2 ZNF57 NDRG1 GTF3A TIPARP PTMA MKS1 RNF4 ZNF778 ROCK1 SRRD GNPNAT1 SYN2 SLAIN2 CDC42BPA FBLL1 TIAM2 TMED2 MRPL12 WDR20 ZIK1 CDC42EP4 MAP4K5 FAM91A1 ARVCF CENPH ZC3H18 ZNF618 GOLGA8S CEP20 ZNF26 EFEMP2 PSMD1 APBB1 NFIA HNRNPAB ZNF263 BTAF1 PPIAL4C P4HB VSTM2A FASN RNPS1 SP100 DGKA CALD1 STK33 GPATCH11 RIOK2 NQO1 NEB MEIS1 TTC6 PARP8 HIVEP1 CEP290 ISG15 MIB2 MARK2 ZNF320 R3HCC1L HMX2 HSPA8 COTL1 API5 RRM2B SUMO1 PRG4 NONO RARA TCF7 MED15 MKRN2 PTP4A2 ATE1 MKRN3 CCNE1 PPARG B4GALT4 ZFP92 KANSL2 TUBGCP2 NUDT5 GAPVD1 MIPOL1 RPS6KA1 ZBTB42 ZNF727 TULP3 PRKD2 COPS2 SKIL VPS28 CALCOCO2 DOK4 UGP2 USP36 GCNT7 STAT3 NOPCHAP1 BRMS1 MTARC1 PGP FBXL19 LDLR ZNF229 NDUFS7 STIM1 RAF1 PHKA1 MTERF4 ANKHD1 ETNK1 ADAM19 MAD2L2 KLF13 PRMT1 TRPC1 SUMO3 SLC12A7 DENND1A GBE1 WT1 LRRC7 MROH8 MTERF3 FAM13C ELOA SNX10 LYSMD2 SH3GLB1 PEX1 RCAN1 TMCO4 RUNX2 EHMT2 RSBN1 COL24A1 IRAG1 STXBP2 HLTF GSG1 MYO16 TTC12 VPS33B RPL22L1 ELP5 PHF20L1 PPIL3 CMC2 WDR46 MVB12A NOL4L MTG1 ARHGEF7 PABPC4 GET3 PSMG4 HMGN3 DPP8 CFAP77 KIDINS220 SIL1 UBALD1 PHRF1 PISD IQSEC1 YTHDC2 LIG4 ZNF713 BNIP2 SEPTIN5 NUDT19 ERCC6L OTUB1 TRAPPC6B ARHGAP10 ZNF568 PABPC1 MANF ZNF292 PTPRB ZNF691 STX18 FYRD1 SNTB2 TRMT2A NAPRT CRHR1 SYNE1 TBC1D8B SARNP WDR59 BAHCC1 PAWR TOMM5 VWDE DDX10 CDH19 MSI2 KRABD5 PFN2 DDIT3 AAMP MRPL42 UBTF RPGRIP1L CIC TMEM161B UBR7 LIAS MAP9 PHYH GPANK1 MAPKAP1 PUF60 VIPAS39 PSMC6 STX17 TAF6 STAU2 ABHD4 KDM5A CCN1 TSNARE1 MTX1 MTAP NOL6 MNMIP1 KANSL1 MTA3 SH3GLB2 KHSRP SLIRP AP3S2 DNAI4 MCCC1 RAD17 SOAT1 SMARCD2 SIVA1 RBP1 LRRC53 PPP2R5D RAB1A LMO7 JMJD4 PI4K2A KCNIP1 SULF1 APEH PCBP4 ANKRD54 ERG SRGAP1 SMC1A MYO1C GBA1 PCYT2 SBNO1 CASP1 GATD1 RBBP8 CHST10 PI4KA ATOSA ADD3 EIF4E2 TCF3 WDR45 COPS4 GTPBP10 FLOT1 FBXO25 VPS26C CSNK1G2 ADAM23 HMGB2 FCHSD1 PRELID1 ALMS1 DTL ITPRID2 BBS4 SEMA3F TMEM132D CWC22 TSEN34 STIL CEP170 CHEK1 ZNF839 IL7R WNT11 PPFIBP1 RNF40 PXN DKK3 ATG3 ZNF517 ZNF860 TIA1 NUP160 SNX9 TRIO SEMA5B BTBD7 TRABD2A ASCC1 NDRG2 PEG10 TBL1XR1 SEPTIN7 GAS2L1 ZNF671 HNRNPC CHURC1-FNTB KIAA1586 ADSL BRMS1L PRTG PRDM11 NAA15 ETFA APMAP PARP3 PRPF19 RSPH3 C2orf78 KIR3DL3 PLEKHA2 DXO CNOT2 SMARCA1 CREBBP ZNF747 NUDT22 DRC11 CFAP61 ZNF473 DCAF13 PRMT7 MAEA DDX17 VPS29 IFT56 FBXW5 EIF4G1 OPA1 N4BP2L2 ALG2 USP11 DPH5 NRBP1 SKP2 UFM1 GUCD1 CGA USP14 MICU1 FCHO2 GPSM1 COL12A1 MIEF1 CLUH ZNF630 EPB41L2 SAT1 XBP1 ZNF106 MYO6 LHX9 NRDC UBR1 FAM219B RBM34 PWP2 NUB1 PYCR1 TUT1 WDR36 DDX55 RFX7 FBXO4 CTNNBL1 SIK3 CDK2 TGIF2 GMNN GGA3 NEFM NARF ACOT8 GLIS1 EME1 NEK10 CBX3 TRIM17 TRIM49D1 FEZ2 ATP6V1B2 KRIT1 MARF1 IGFBP5 ZC3H15 ZNF343 PIMREG LETMD1 TXNRD2 BCLAF3 PARPBP CACNA2D2 ALKBH6 NDUFA5 HSPA4L ZNF142 TMEM87A IKZF4 YEATS4 PIK3C3 FTH1 SEC16A HSPB2 TCF19 ZNF626 AP5M1 CCDC63 ZMYND11 FOXM1 RNF214 MXI1 PPIG ZMYM3 BRAP IMPDH1 ZNF710 MAP4K2 CD44 TENM2 PRKCA ZNF221 ING3 NOP16 UBAP1 TXNDC17 NCOR1 PSD SACK1G EIF6 WDR6 SNX24 MECOM RMND5B EXPH5 ZRANB2 MAF1 NELFA BPTF OBSL1 HMGXB4 PTEN USF1 RPSA UNC119B GRIK1 CTSC CHTOP JADE2 ASAP1 SETD5 ICA1 SPRYD3 CFI SEC31A HENMT1 HES7 ZNF44 NCOA7 MRPS27 NUDT12 TET2 TBXT SYNPO2 UBR3 SPG11 TEX9 RNF144A PPT1 AURKC NCOR2 SYNPR ZSWIM9 ATP13A3 GOLGA2 IGF2BP2 ADM RBPJ ECE1 PCSK6 RPS6KA4 IMPA1 SKP1 COX7A2 POLG CENPK FNDC3A CCNG2 SARAF UBE2E1 MCF2L RBIS PRPF40B DOCK7 AMBRA1 FPGT SCOC EIF3L HLA-DQA2 U2SURP ROBO1 NAB1 JMJD6 TDG HERC4 STAMBP TGIF1 EBF4 KMT2E GSN ME3 PATJ PRUNE2 PDHX SSR2 EEF1D ZNF732 KMT5C OARD1 TIMP2 ANO3 PIK3R1 BCAS3 NDUFV1 HAGHL DHX35 RNPEP STAT1 DNAAF11 CHTF8 NUAK1 ZC3HC1 C12orf57 DDX46 PRDM1 SLC23A1 ADAM9 CADPS TTI2 HEXB MRPL13 RAB24 IQGAP3 GMPR2 NSFL1C ZNF507 DOCK2 APPL2 RIMS1 TM9SF4 RIOK3 MAP3K9 GTF2H3 MROH1 ANKZF1 ZNF34 VPS11 MROH6 CNOT8 NAT1 ZSCAN5A ADI1 GTF2IRD1 COMMD10 SAC3D1 FGF2 EBNA1BP2 POLR3E KDM4B IREB2 SENP6 CDC25A ERI2 NELL2 OBSCN PRPH ENSA NCAPH2 PRDM10 ABI2 ZNF852 CAMTA2 UBA3 ZNF280B PRKAA2 CCT2 SPAG16 ANKRD42 UBAP2L LTBP2 MYO1E NFKBIA CCS FAM120B LARP1 SNX2 NEMF RCOR1 SCFD2 CORO1C ZNF707 GALK2 POLR2A UNKL PTRH2 NDUFAF1 MPP2 FRMD5 SMAP2 ZC3H14 ZNF598 ZFP1 MKI67 LIMK2 KANSL1L DTNBP1 LEUTX DOCK4 OSGEP MEF2C CHMP2B MAP3K13 TARS3 SLC9D1 SPATA24 BFAR RBM47 EIF4G2 BCORL1 HAPSTR1 APOL2 GMPPA POLR2B TRIM39 HOXA4 KDM3A KYAT1 G2E3 ZNF404 NUF2 SPG7 ANKDD1A ZNF667 ZNF714 BDP1 NEGR1 FXR1 ZNF793 PPHLN1 NDUFB5 NUP155 RACK1 CDKN1C INTS14 KLHL28 ZNF761 GPC1 RANBP3 DYNLT2B UCHL3 NACA RPS9 ALYREF DPP3 ZNF782 PIK3R3 ZFAND1 SBDS CSRP1 ZSCAN25 TTLL5 RABGEF1 ATF2 ZBTB44 STYXL1 NGLY1 ANAPC5 ACD EIF3H ZBTB34 ENTR1 MED20 KCTD10 YDJC IQCE RPS27L GRIA2 FAM193A ZNF180 DERA KIF15 ZNF765 MORF4L1 CHD1 MYO9A SNRPF BLOC1S1 NHS SHOC1 CLN5 PCMTD1 C4orf33 TRIB3 THUMPD1 LIMA1 IMMT TSG101 PBDC1 RTF2 GPBP1 KLHL35 CNDP2 SETD7 PCNX2 OR5AP2 ZNF628 POLR3G CKB NPR3 MLH1 ATXN2 RNASEH2B RPL30 IMPDH2 PLCL2 ARHGEF10 PRPS1 PDLIM5 UBE3A ZFPM2 APAF1 UBD SOBP ZNF891 DST PCMTD2 CCDC85C PTGS1 CCDC15 MARVELD2 DDX27 HDAC11 NUBPL PI4KB TBKBP1 BMAL2 MED22 KYNU EIF5B HAPLN1 DPH1 AKR1C1 SRCAP RBPMS PRDM16 TWF2 CCNB1 SNX14 MORF4L2 TRDMT1 FILIP1L ANXA3 LENG8 SPATA6 WWOX GEMIN2 MARK1 TET3 MAGI2 TP53BP2 FAT1 SPATA20 PSMA6 TENT4B TTLL9 ABCA13 STEAP3 POLR2H MED21 VGLL3 SMARCC2 TFRC L3MBTL4 CPSF3 ZCRB1 TTN RRN3 PGM3 EIF4E EXOC7 ZNF35 C1orf105 ZNF850 RSBN1L SUMF1 HIGD1A MYEF2 DHODH STARD13 CUL1 ISY1 APOB COPS7B PSKH1 SIMC1 ABLIM3 VPS35L ERCC5 TXNRD1 ZNF302 WDR45B NDUFAF6 CHGA RAB34 CCDC91 ZNF423 CRYAB DOCK9 CCNC MICB GSDME TUBAL3 RIMOC1 EIF3E OPLAH CHAC1 RAVER1 KIR2DL4 FAM177A1 ZPR1 WNK3 ASAH1 AGK ZNF638 POLD2 LAMA4 ZNF814 SPTBN1 IFT81 MCPH1 FBF1 KLHL29 CSTF1 NARS2 B3GAT2 PDE6B SMARCD1 CCDC32 ODAD4 NUDT9 ZNF181 KRT34 LENG9 RCAN2 MTHFD1L CIBAR1 MYO1B ELP4 GRM4 PCYT1A VPS53 LBHD1 BRF1 SKIDA1 CCDC137 RPL10 SHTN1 LAMTOR5 FNTA NBAS PTTG1IP PLEKHM3 SKIC8 TNRC18 GSDMD AHRR DDB1 MLLT6 COPS6 TP53I3 ARHGAP29 TLE3 PHKG2 ADCYAP1R1 ZFTA BBS2 POLA1 ZNF280A COX7B2 BAIAP2 UBA6 CDYL2 PALM2AKAP2 FTCD ZNF736 RRBP1 TIPIN MYBBP1A PER3 SYNE2 CELF1 MRPS21 RPL32 IFI16 MRPL45 SDAD1 LTBP1 VWA5A TSKS ACTR6 PTPDC1 DCUN1D1 ALDH1A3 ZNF729 TBL2 RBM10 RAN SPRED2 SNX12 ZEB2 GOLGA4 DLGAP1 RWDD4 CTDSP2 CGGBP1 SELENOO CARS1 NTM DNTTIP1 TRAPPC1 RNF14 IKBKG ERO1A ZNF717 NR3C2 GNS MARCHF7 NHEJ1 AK2 SRSF7 BIRC2 NOSIP CHD1L HPD ATXN3 MRPL3 TMPRSS13 THOC2 DTX2 TTLL7 DCTN2 ZNF79 PRRC2C DYNC1LI2 SIRT1 MKRN1 SLC3A2 IK RMDN1 DCP2 DDOST TRRAP ZNF316 ZSCAN21 ZNF668 SUN1 ANXA10 PHF1 MRPS30 ACAP2 TRPM8 SPATS2L DPF1 LRRIQ1 ZNF827 SYNE3 SH3PXD2B ZNF724 TSSC4 KBTBD4 PDE12 PAM LRRC46 MKLN1 MICA FCF1 RPAIN PHF23 NFATC3 MYT1 C1R WNK1 ARHGAP1 HK2 IFT54 SIN3A SMCHD1 SEPTIN10 ERCC2 HUS1 PHF19 KIAA0586 TRIM39-RPP21 MED6 KYAT3 FBXO16 ING1 KLK6 ZEB1 NUMA1 MVD DYNC1LI1 MZT2A ZNF66 DPF3 FAT3 IRF8 ZNF461 BCL7C PVR OLA1 POLK FRS2 FN3KRP ZNF563 ILK SMC4 ASXL2 SERGEF CSRP2 LAMB1 SETD4 PSMA2 FAR1 ZZEF1 RBM26 AEBP2 CFAP210 NBEAL2 HDIP1 ZNF652 SERPINB6 ZNF615 WTAP DGKD SEPTIN8 ZNF577 TBC1D15 NUP50 NOLC1 PPP2CA LAMP3 FRMD4A IARS1 ILDR2 CASP6 HLA-F CFB WSB2 AHCTF1 PCGF2 TGFBR1 SIRAL2 FBRS ALB PHF14 BICC1 ELOC GPS1 METTL15 SLC1A3 RAB3IL1 EMB PFKP DDX31 ITGA7 SACK1D CCDC141 ODF2L STAM TOGARAM1 PIM2 HMX3 ZNF559 PIKFYVE E4F1 SLC13A1 MYPN SRPK1 MAP1A HNRNPH1 MAP4 TFPT ZC3H8 ANKRD17 INA KTN1 KRABD3 LIPH MTMR11 ARCN1 TRAPPC13 LOXHD1 MRPL46 RDX LAMTOR1 GPALPP1 PCF11 TOM1L1 PIGX CDKL5 ACADM PRDM15 BABAM2 LRRFIP2 PTGR2 VWA8 DCAF8 SNX6 FOXP2 CYLD ITM2C SELENON KIF13A SPAG9 CAMKMT PDCD6IP ZNF84 IQCK FBXO3 FASTKD4 TCEANC NAP1L1 CAMKK1 MEX3A TENM3 BCL9L CDCA5 CREB3 ARFGAP1 PAX9 GLG1 STOML2 HIKESHI MRPS34 ATXN7L1 ZSCAN2 SYNM TNC ELOB MYD88 ITSN2 MFN1 NCOA1 SQLE FAM222B GABRP PPP1R18 TATDN1 SIRAL1 EML1 COL14A1 HNRNPDL SPTAN1 METTL5 BAZ2A PDE4DIP TSC2 PHF7 TRIM33 TNFRSF11B FGFR4 BEND4 PDPK1 PUM1 OFD1 RCCD1 WHR1 UBE2C MYBPC1 SUMF2 NCAPH MYOM2 CCDC110 IFTAP PITPNA SCRN3 PIP5K1A PSD3 UBE2K AKR7A2 ETF1 ATP6AP2 EPPK1 PES1 FES AGFG1 TARS1 COPS3 C3orf70 CFAP68 CHTF18 ZNF771 ASH2L PPP1R21 PUS1 PLS3 MACF1 SRRM1 RAB15 ESPN DOCK11 OXSR1 ARL6IP4 HTATIP2 CNN2 TEKT1 NUTF2 ZNF250 C1D FAM221A RBM15 PPP2R3B CACNA2D3 MARK3 FHL2 CAD CLNS1A TMA16 GIGYF2 ANKRD26 TENT4A CHRNA5 PACRGL EXOSC1 CEP112 ARAP3 RIN2 CPLANE1 RNF8 CCDC12 PI4K2B CLASRP SCAF8 GLCCI1 TAF1C MTX2 UCK1 PRICKLE2 MYL6 RDM1 FRMD4B CIRBP ZNF623 HOXA11 GRSF1 MRPS22 GADD45A OLR1 ENPP2 LARP1B WDR73 CNTN4 ZNF525 SESTD1 CAPN5 CSAG1 TRO ZNF211 NOMO1 XIRP2 CYP51A1 CDK17 FUBP1 GABARAP ARPC3 ZFYVE19 IAH1 MGA
